Paper: PMC8619952
Source: Rummagene, which extracts columns of genes from supplementary tables. Genes are given as human symbols even where the study used another organism, and not in the table's order.

Column: jpm-11-01190.nxml--Substrates
Genes (6): ABCG2 CYP2C19 CYP2C9 CYP3A4 SLC35A2 SLCO1B1
